Paper: PMC9018716
Source: Rummagene, which extracts columns of genes from supplementary tables. Genes are given as human symbols even where the study used another organism, and not in the table's order.

Column: 41467_2022_29731_MOESM3_ESM.xlsx-Figure_4B-id
Genes (42): ANXA3, APAF1, BLVRA, BLVRB, CASP10, CASP3, CASP8, CCL2, CCL20, CCL3, CCL4, CCL7, CCR1, CCR2, CCR5, CD36, CXCL1, CXCL10, CXCL11, CXCL3, CXCL5, CXCL6, CXCL8, CXCL9, FCGR2A, HMOX1, IL10, IL10RA, IL1A, IL1B, IL32, IL6, ITGB3, JAK1, MRC1, MSR1, TIMP1, TLR2, TLR4, TLR7, TLR8, TNF

Column: 41467_2022_29731_MOESM3_ESM.xlsx-FigureS5A-F-FigureS5
Genes (1483): A1BG, ABHD2, ABI2, ABRACL, ACAA2, ACADVL, ACO1, ACOT13, ACTA2, ACTB, ACTG1, ACTN4, ADAMTS1, ADAMTS2, ADARB1, ADD3, ADRA2C, AEBP1, AFDN, AFF4, AGPAT2, AGR2, AGTRAP, AHCY, AHI1, AHNAK, AHNAK2, AKAP13, AKAP9, AKIRIN1, AKR7A2, ALCAM, ALDH1A1, ALG3, ALPK3, AMD1, ANAPC11, ANAPC16, ANG, ANKRD12, ANOS1, ANP32B, ANP32E, ANTXR1, ANXA1, ANXA2, ANXA3, ANXA4, ANXA5, ANXA6, AP1M2, AP2M1, AP2S1, APCDD1, APEX1, APLP2, APMAP, APOC1, APOD, APOE, APOLD1, APP, APRT, AQP3, AREG, ARF5, ARFGEF3, ARHGAP11A, ARHGAP18, ARID3A, ARL2, ARL4A, ARL4C, ARL4D, ARL6IP1, ARL6IP5, ARLN, ARMCX1, ARPC5, ARPC5L, ARPP19, ARPP21, ARSL, ASAH1, ASH1L, ASPM, ATAD5, ATF3, ATM, ATOX1, ATP11A, ATP1A1, ATP1B1, ATP5F1B, ATP5F1C, ATP5F1E, ATP5IF1, ATP5MC1, ATP5MC2, ATP5MC3, ATP5MG, ATP5MJ, ATP6AP2, ATP6V0B, ATP6V0E1, ATP6V1F, ATP6V1G1, AURKA, AURKAIP1, AURKB, AXIN2, B2M, B3GAT3, BABAM2, BACE2, BAG1, BASP1, BCAM, BCL2L1, BEX2, BEX3, BHLHE40, BIRC5, BMP4, BNIP3, BOD1L1, BRD7, BRD8, BRI3, BRK1, BSG, BTF3, BTG1, BTG2, BUB1, BUB1B, BUB3, BZW1, C12orf57, C14orf132, C19orf33, C19orf53, C1QTNF7, C1R, C1S, C1orf122, C1orf21, C1orf54, C3, CA9, CADM1, CALD1, CALM1, CALM2, CALM3, CALR, CALU, CAMK2N1, CAMLG, CAPZB, CAV1, CAVIN1, CAVIN3, CBX3, CBX5, CCDC14, CCDC34, CCDC80, CCDC85B, CCL14, CCN1, CCN2, CCNA2, CCNB1, CCNB2, CCND1, CCND2, CCNI, CCNL1, CCNY, CCT6A, CD109, CD151, CD164, CD24, CD248, CD2AP, CD320, CD44, CD46, CD47, CD59, CD63, CD68, CD81, CD9, CD99, CDC20, CDC25C, CDC42, CDC42EP5, CDCA3, CDCA8, CDH1, CDH11, CDH12, CDH13, CDH17, CDH2, CDK1, CDK16, CDK2AP2, CDK4, CDKN1A, CDKN1C, CDKN2A, CDKN3, CDT1, CEBPD, CENPA, CENPC, CENPE, CENPF, CENPH, CENPK, CENPV, CENPW, CENPX, CEP290, CEP57, CEP70, CEP85L, CERCAM, CFAP68, CFD, CFL1, CFL2, CHD2, CHD4, CHD6, CHI3L2, CHID1, CHN1, CHST2, CIAO2B, CILP2, CIRBP, CITED2, CKAP2, CKAP2L, CKAP5, CKB, CKS1B, CKS2, CLDN10, CLDN3, CLDN4, CLDN6, CLDN7, CLEC2B, CLIC1, CLMP, CLTA, CMBL, CNN2, CNN3, COL11A1, COL12A1, COL15A1, COL16A1, COL18A1, COL1A1, COL1A2, COL3A1, COL4A1, COL4A2, COL4A5, COL5A1, COL5A2, COL6A1, COL6A2, COL6A3, COL7A1, COL8A1, COLEC12, COMMD6, COPA, COPE, COPRS, COPZ2, COX17, COX5A, COX5B, COX6A1, COX6C, COX7A2, COX7A2L, COX7B, COX7C, COX8A, COXFA4, COXFA4L2, CP, CPA4, CPE, CPM, CPXM1, CRABP2, CREB3L1, CREBZF, CRISPLD2, CRLF1, CRTAP, CSRP2, CST3, CSTB, CTNNB1, CTNND1, CTSA, CTSC, CTSD, CTSH, CTSK, CUTA, CUX1, CXADR, CXCL14, CXCL17, CXCL2, CYB5R3, CYBA, CYCS, CYP1B1, DAAM1, DAB2, DAD1, DAZAP1, DAZAP2, DBF4, DCN, DDIT4, DDR1, DDX17, DDX24, DDX39B, DDX5, DEK, DEPDC1, DERL1, DIAPH3, DIO2, DKK2, DLGAP5, DLK1, DMKN, DNAJA1, DNAJB1, DNAJB11, DNAJB9, DNAJC1, DNAJC10, DNAJC12, DNALI1, DPP7, DPT, DPYSL2, DPYSL3, DRAM1, DRC4, DSC2, DSG2, DSP, DSTN, DTWD1, DTYMK, DUSP1, DUSP6, DYNC2I1, DYNLL1, DYNLT1, EBPL, ECE1, ECH1, ECI1, ECM1, ECT2, EDN1, EDNRA, EEF1A1, EEF1AKMT2, EEF1B2, EEF1D, EEF2, EFEMP2, EFNA1, EGLN3, EGR1, EHD2, EI24, EID1, EIF1, EIF3E, EIF3I, EIF3K, EIF4A1, EIF4B, EIF4EBP1, ELF3, ELN, ELOB, ELOVL5, EMILIN1, EMP1, EMP2, EMP3, ENAH, ENO1, ENO2, ENPP1, ENTPD2, EPC1, EPCAM, EPS8, EPS8L2, ERBB3, ERCC1, ERO1A, ERRFI1, ESRP1, ETFB, ETHE1, ETS2, EVA1A, EVA1B, EXOSC8, EZR, F3, FAAH, FABP1, FAH, FAM107B, FAM114A1, FAM13A, FAM162A, FAM229B, FAM3B, FAM3C, FAP, FAT1, FAU, FBL, FBLN1, FBLN5, FBN1, FBXO32, FBXW5, FERMT2, FGFR1, FHL3, FKBP10, FKBP1A, FKBP1B, FKBP5, FKBP7, FKBP9, FLNA, FLNB, FN1, FNIP1, FOS, FOSB, FOSL2, FOXA2, FOXO1, FOXQ1, FRMD6, FST, FSTL1, FSTL3, FTH1, FTL, FUS, FXR1, FXYD3, FXYD5, G0S2, G2E3, GAA, GABARAPL2, GADD45B, GADD45GIP1, GALNT7, GAS1, GAS2L3, GAS6, GCC2, GCHFR, GDF15, GDI2, GGH, GJA1, GJD3, GLB1, GLIPR1, GLIPR2, GLO1, GLRX, GLRX5, GLUL, GMNN, GNAI2, GNAS, GNG11, GOLGA2, GOLGA3, GOLGA8A, GPC1, GPC3, GPI, GPRC5A, GPSM2, GPX4, GPX7, GPX8, GREM1, GRN, GSN, GSTM3, GSTO1, GSTP1, GTF2I, GTSE1, GUK1, GYPC, H1-10, H1-2, H2AJ, H2AX, H2AZ1, H2AZ2, H3-3A, H3-3B, H4C3, HACD3, HCFC1R1, HDAC1, HDAC2, HDAC9, HDDC2, HDGF, HDLBP, HES1, HEXA, HIF3A, HILPDA, HINT1, HJURP, HLA-A, HLA-B, HLA-E, HM13, HMCN2, HMGA1, HMGB1, HMGB2, HMGB3, HMGN1, HMGN2, HMGN3, HMMR, HNMT, HNRNPA1, HNRNPA2B1, HNRNPA3, HNRNPD, HNRNPH1, HNRNPK, HNRNPM, HNRNPR, HNRNPU, HOOK1, HOOK2, HOOK3, HOXA10, HP1BP3, HPN, HSBP1, HSBP1L1, HSD17B2, HSP90AA1, HSP90B1, HSPA5, HSPA8, HSPB1, HSPE1, HSPG2, HTRA1, HTRA3, ICAM1, ICAM4, ID1, ID2, ID3, IDH2, IDS, IER2, IER3, IER5L, IFI16, IFI27L2, IFITM2, IFITM3, IFNGR2, IFT25, IGF1, IGFBP2, IGFBP3, IGFBP4, IGFBP5, IGFL2, IKBIP, IL1R1, IL1R2, ILF2, IMPA2, INHBA, IP6K2, IRF2BP2, ITGB1, ITGB3BP, ITM2B, ITM2C, JDP2, JPT1, JTB, JUN, JUND, KATNBL1, KCMF1, KCNE4, KCNMA1, KCTD12, KDELR1, KDELR2, KDELR3, KHDRBS1, KIF11, KIF18A, KIF1A, KIF20B, KIF22, KIF2C, KIF5B, KIFC1, KLF3, KLF5, KLF6, KNL1, KNSTRN, KPNA2, KPNB1, KRT17, KRT18, KRT19, KRT8, KRT81, KRT82, KRTCAP3, LAMA2, LAMA5, LAMB1, LAMB2, LAMB3, LAMC1, LAMP1, LAPTM4A, LAPTM4B, LARP1B, LAYN, LBR, LCN15, LDHA, LDHB, LGALS1, LGALS3, LGALS3BP, LGMN, LHFPL6, LLGL2, LMCD1, LMNA, LMNB1, LMO3, LMO4, LMO7, LOX, LOXL2, LPAR1, LPCAT1, LRP1, LRPAP1, LRRC17, LSAMP, LSM3, LSM4, LSM5, LSR, LTBP1, LUC7L3, LUM, LY6E, MACC1, MACF1, MACROH2A1, MAD2L1, MAFB, MAL2, MALT1, MAN1A1, MAN2A1, MAOA, MAP1B, MAP4, MAP4K4, MARCKS, MATN2, MCFD2, MCL1, MCRIP1, MDK, MEST, METRNL, MFAP2, MFAP4, MFGE8, MGLL, MGP, MGST1, MGST2, MIDN, MIF, MIS18A, MIS18BP1, MKI67, MKNK2, MKX, MLPH, MMD, MME, MMP11, MMP14, MMP2, MMP21, MMP23B, MMP24OS, MMP7, MND1, MORF4L2, MPG, MPHOSPH6, MRC2, MRFAP1, MRPL33, MRPL41, MRPL51, MRPL57, MRPS6, MSI2, MSN, MSRB2, MT-ATP6, MT-CO1, MT-CO2, MT-CO3, MT-CYB, MT-ND1, MT-ND2, MT-ND3, MT-ND4, MT-ND4L, MT-ND5, MT-ND6, MT1X, MT2A, MTCH1, MTF2, MUC1, MXRA5, MXRA7, MXRA8, MYDGF, MYEF2, MYH9, MYL12A, MYL12B, MYL6, MYL6B, MYL9, MYO6, MZT1, MZT2B, N4BP2L2, NACA, NAP1L1, NAPSA, NARF, NASP, NBL1, NCAPD2, NCBP2, NCOA7, NCOR2, NDC80, NDN, NDRG1, NDUFA3, NDUFA6, NDUFB10, NDUFB11, NDUFB2, NDUFB9, NDUFS4, NDUFS5, NDUFS6, NDUFS8, NEDD8, NEK2, NENF, NEURL1B, NFIB, NFIC, NFIL3, NFKBIA, NFKBIZ, NHERF2, NHLRC3, NICOL1, NID1, NINJ1, NIPBL, NKD1, NKTR, NKX2-1, NME1, NME4, NNAT, NNMT, NOTUM, NPC2, NPDC1, NPEPPS, NPM1, NPR3, NR2F6, NRCAM, NSD2, NSD3, NT5C3A, NT5DC2, NTAN1, NUCB1, NUCKS1, NUDCD2, NUDT4, NUF2, NUFIP2, NUP37, NUPR1, NUSAP1, OAZ1, OBSL1, OCIAD2, ODC1, OGN, OLA1, OLFM2, OLFML3, OLR1, OPRK1, OPTN, ORC6, OSBPL1A, OST4, OSTC, OTULINL, P3H1, P3H4, P4HA1, P4HA2, P4HB, P4HTM, PA2G4, PABPC4, PAFAH1B1, PALLD, PARK7, PARP14, PATJ, PBK, PCBD1, PCLAF, PCM1, PCOLCE, PCOLCE2, PCP4, PCSK1N, PDCD5, PDCD7, PDGFRA, PDGFRB, PDGFRL, PDIA3, PDIA6, PDLIM1, PDLIM2, PDLIM7, PDPN, PDXK, PDZD8, PEG10, PEMT, PERP, PFDN2, PFDN5, PFKL, PFKP, PGAM1, PGAP6, PGC, PGF, PGK1, PHACTR2, PHF14, PHF19, PHGDH, PHGR1, PHIP, PHLDA1, PHLDA2, PHPT1, PI15, PID1, PIF1, PIK3R1, PIM3, PISD, PITX1, PJA2, PKM, PLAAT3, PLAC9, PLAGL1, PLCD3, PLCXD1, PLD3, PLIN2, PLK1, PLLP, PLOD1, PLOD2, PLOD3, PLP2, PLPP1, PLPP3, PLXDC2, PLXNB2, PMAIP1, PMEPA1, PMP22, PNISR, PNRC1, PNRC2, POF1B, POLR2L, PON2, POSTN, POU3F3, PPA1, PPARG, PPDPF, PPIB, PPIH, PPP1CB, PPP1R14B, PPP2CB, PRC1, PRDX1, PRDX2, PRDX3, PRDX4, PRDX5, PRELID1, PRKAA2, PRKCSH, PRMT2, PROK1, PRP4K, PRPF40A, PRPF8, PRR11, PRR5, PRRC2B, PRRX1, PRRX2, PRSS22, PRSS23, PRSS8, PRXL2A, PSAP, PSMB5, PSMB6, PSMB7, PSMD8, PSME1, PTBP3, PTEN, PTGDS, PTGER2, PTGES, PTGES3, PTH1R, PTK7, PTMA, PTMS, PTP4A1, PTP4A2, PTP4A3, PTPN12, PTPRF, PTTG1, PTTG1IP, PTX3, PWWP3B, PXDN, QKI, QSOX1, RAB11A, RAB11FIP1, RAB13, RAB20, RAB25, RAB31, RAB32, RAB34, RABAC1, RABL6, RAC1, RACK1, RAD21, RAI14, RALA, RAN, RAP1B, RARRES2, RASSF8, RBBP4, RBBP6, RBM12B, RBM39, RBM5, RBMX, RBP1, RBP4, RCCD1, RCN1, RCN3, RER1, RGCC, RGS2, RHAG, RHCG, RHEB, RHOB, RHOBTB3, RHOQ, RNASEH2C, RNF145, RNF26, RNF43, RNMT, RNPS1, ROCK2, ROMO1, RPA3, RPL10, RPL10A, RPL12, RPL13, RPL13A, RPL15, RPL18, RPL18A, RPL19, RPL21, RPL22, RPL22L1, RPL23, RPL23A, RPL24, RPL27, RPL27A, RPL28, RPL29, RPL3, RPL30, RPL31, RPL32, RPL35A, RPL36, RPL37, RPL37A, RPL39, RPL4, RPL41, RPL5, RPL6, RPL7, RPL7A, RPL9, RPLP0, RPLP1, RPLP2, RPN2, RPS11, RPS13, RPS15, RPS15A, RPS16, RPS18, RPS19, RPS2, RPS20, RPS21, RPS23, RPS24, RPS25, RPS27, RPS27A, RPS28, RPS3, RPS3A, RPS4X, RPS5, RPS6, RPS7, RPS8, RPS9, RRAS, RRBP1, RRM2, RSL1D1, RSRP1, RTL8C, RTN3, RTN4, RWDD1, S100A10, S100A11, S100A14, S100A16, S100A4, S100A6, S100P, SAA1, SAA2, SAE1, SAPCD2, SARAF, SAT1, SATB1, SBF2, SCD, SCUBE2, SDC4, SEC11A, SEC11C, SEC22B, SEC31A, SEC61B, SEC61G, SEC62, SELENOK, SELENOM, SELENOP, SELENOS, SELENOW, SEMA3C, SERF2, SERINC2, SERPINB1, SERPINE1, SERPINF1, SERPING1, SERPINH1, SET, SEZ6L2, SF1, SF3B1, SF3B5, SFPQ, SGO1, SGO2, SH3BGRL3, SH3BP5, SH3PXD2A, SH3YL1, SHMT2, SHOX2, SIL1, SINHCAF, SKA2, SKIC3, SKP1, SLC12A2, SLC16A3, SLC1A3, SLC22A3, SLC25A3, SLC25A37, SLC25A4, SLC25A5, SLC25A51, SLC25A6, SLC2A1, SLC2A11, SLC2A3, SLC39A5, SLC3A2, SLC44A4, SLC5A3, SLC6A8, SLC7A8, SLTM, SMAP2, SMARCA4, SMC2, SMC4, SMIM1, SMIM22, SMIM3, SMIM31, SMS, SMYD3, SNAI2, SNRPB, SNRPD1, SNRPD2, SNRPF, SNRPG, SNTB2, SNX3, SOD2, SON, SORBS2, SORL1, SOX4, SPARC, SPINK1, SPINT1, SPINT2, SPON1, SPON2, SPRING1, SPRY1, SPTSSA, SQLE, SREK1, SRM, SRP14, SRRM1, SRRM2, SRSF10, SRSF2, SRSF3, SSPN, SSR2, SSR3, SSR4, ST13, ST14, ST3GAL4, ST3GAL5, STARD10, STEAP1, STMN1, STRA6, STRAP, SUGP2, SUMO2, SUN2, SURF4, SVEP1, SYNE2, SYNGR1, SYNGR2, TACC3, TAGLN, TAGLN2, TALDO1, TAPBP, TAX1BP1, TBCA, TBL1XR1, TBX3, TCEA1, TCEAL1, TCEAL3, TCEAL4, TCEAL7, TCEAL8, TCEAL9, TCF4, TCIM, TDP2, TENM3, TENT5A, TESC, TFF1, TFF3, TGFB1I1, TGFBI, THBS1, THBS2, THY1, TIMM13, TIMP1, TIMP2, TIMP3, TINAGL1, TIPARP, TJP1, TKT, TLE2, TLE4, TLE5, TM4SF1, TM7SF2, TM9SF4, TMBIM6, TMC4, TMCO1, TMED4, TMED9, TMEM119, TMEM123, TMEM132A, TMEM141, TMEM14C, TMEM208, TMEM230, TMEM256, TMEM258, TMEM45A, TMEM59, TMEM59L, TMEM64, TMEM91, TMEM97, TMPO, TMSB10, TMSB4X, TNC, TNFAIP3, TNFAIP6, TNFRSF12A, TNS1, TOMM7, TOP2A, TOX3, TP53I13, TPD52, TPD52L1, TPI1, TPM1, TPM2, TPM4, TPP1, TPRKB, TPT1, TPX2, TRA2B, TRAM1, TRAPPC1, TRAPPC2L, TRIM8, TRIOBP, TRMT112, TROAP, TSC22D3, TSKU, TSPAN12, TSPAN13, TSPAN2, TSPAN3, TSPAN4, TSPAN6, TSPAN8, TSPO, TSTD1, TTC3, TTK, TUBA1A, TUBA1B, TUBA1C, TUBA4A, TUBB, TUBB1, TUBB2B, TUBB4B, TUBB6, TWIST1, TWIST2, TXN, TXNDC17, TXNIP, TYMP, TYMS, UACA, UAP1, UBA52, UBALD2, UBB, UBE2C, UBE2I, UBE2M, UBE2S, UBE2T, UBL5, UGCG, UGP2, UPP1, UQCC2, UQCR10, UQCR11, UQCRB, UQCRFS1, UQCRQ, USH1C, UTRN, VAMP8, VCAN, VDAC2, VEGFA, VEGFB, VIL1, VIM, VKORC1, VMP1, VPS36, VSIR, VWA1, WASF2, WDFY1, WDR45B, WEE1, WFDC2, WIPI1, WNT5A, WSB1, XBP1, YBX1, YBX3, YIF1A, YME1L1, YWHAE, YWHAZ, YY1, ZBTB16, ZCCHC17, ZEB1, ZFP36, ZFP36L1, ZFP36L2, ZKSCAN1, ZNF207, ZNF215, ZNF385B, ZNF638, ZNF703, ZNF91, ZNHIT1, ZRANB2, ZWINT

Column: 41467_2022_29731_MOESM3_ESM.xlsx-FigureS5A-F-Unnamed_7
Genes (1462): A1BG, ABHD2, ABI2, ABRACL, ACAA2, ACADVL, ACO1, ACOT13, ACTA2, ACTB, ACTG1, ACTN4, ADAMTS1, ADAMTS2, ADARB1, ADD3, ADRA2C, AEBP1, AFDN, AFF4, AGPAT2, AGR2, AGTRAP, AHCY, AHI1, AHNAK, AHNAK2, AKAP13, AKAP9, AKIRIN1, AKR7A2, ALCAM, ALDH1A1, ALG3, ALPK3, AMD1, ANAPC11, ANAPC16, ANG, ANKRD12, ANOS1, ANP32B, ANP32E, ANTXR1, ANXA1, ANXA2, ANXA3, ANXA4, ANXA5, ANXA6, AP1M2, AP2M1, AP2S1, APCDD1, APEX1, APLP2, APMAP, APOC1, APOD, APOE, APOLD1, APP, APRT, AQP3, AREG, ARF5, ARFGEF3, ARHGAP11A, ARHGAP18, ARID3A, ARL2, ARL4A, ARL4C, ARL4D, ARL6IP1, ARL6IP5, ARLN, ARMCX1, ARPC5, ARPC5L, ARPP19, ARPP21, ARSL, ASAH1, ASH1L, ASPM, ATAD5, ATF3, ATM, ATOX1, ATP11A, ATP1A1, ATP1B1, ATP5F1B, ATP5F1C, ATP5F1E, ATP5IF1, ATP5MC1, ATP5MC2, ATP5MC3, ATP5MG, ATP5MJ, ATP6AP2, ATP6V0B, ATP6V0E1, ATP6V1F, ATP6V1G1, AURKA, AURKAIP1, AURKB, AXIN2, B2M, B3GAT3, BABAM2, BACE2, BAG1, BASP1, BCAM, BCL2L1, BEX2, BEX3, BHLHE40, BIRC5, BMP4, BNIP3, BOD1L1, BRD7, BRD8, BRI3, BRK1, BSG, BTF3, BTG1, BTG2, BUB1, BUB1B, BUB3, BZW1, C12orf57, C14orf132, C19orf33, C19orf53, C1QTNF7, C1R, C1S, C1orf122, C1orf21, C1orf54, C3, CA9, CADM1, CALD1, CALM1, CALM2, CALM3, CALR, CALU, CAMK2N1, CAMLG, CAPZB, CAV1, CAVIN1, CAVIN3, CBX3, CBX5, CCDC14, CCDC34, CCDC80, CCDC85B, CCN1, CCN2, CCNA2, CCNB1, CCNB2, CCND1, CCND2, CCNI, CCNL1, CCNY, CCT6A, CD109, CD151, CD164, CD24, CD248, CD2AP, CD320, CD44, CD46, CD47, CD59, CD63, CD68, CD81, CD9, CD99, CDC20, CDC25C, CDC42, CDC42EP5, CDCA3, CDCA8, CDH1, CDH11, CDH17, CDH2, CDK1, CDK16, CDK2AP2, CDK4, CDKN1A, CDKN1C, CDKN2A, CDKN3, CDT1, CEBPD, CENPA, CENPC, CENPE, CENPF, CENPH, CENPK, CENPV, CENPW, CENPX, CEP290, CEP57, CEP70, CEP85L, CERCAM, CFAP68, CFD, CFL1, CFL2, CHD2, CHD4, CHD6, CHI3L2, CHID1, CHN1, CHST2, CIAO2B, CILP2, CIRBP, CITED2, CKAP2, CKAP2L, CKAP5, CKB, CKS1B, CKS2, CLDN10, CLDN3, CLDN4, CLDN6, CLDN7, CLEC2B, CLIC1, CLMP, CLTA, CMBL, CNN2, CNN3, COL11A1, COL12A1, COL15A1, COL16A1, COL18A1, COL1A1, COL1A2, COL3A1, COL4A1, COL4A2, COL4A5, COL5A1, COL5A2, COL6A1, COL6A2, COL6A3, COL7A1, COL8A1, COLEC12, COMMD6, COPA, COPE, COPRS, COPZ2, COX17, COX5A, COX5B, COX6A1, COX6C, COX7A2, COX7A2L, COX7B, COX7C, COX8A, COXFA4, COXFA4L2, CP, CPA4, CPE, CPM, CPXM1, CRABP2, CREB3L1, CREBZF, CRISPLD2, CRLF1, CRTAP, CSRP2, CST3, CSTB, CTNNB1, CTNND1, CTSA, CTSC, CTSD, CTSH, CTSK, CUTA, CUX1, CXADR, CXCL14, CXCL17, CXCL2, CYB5R3, CYBA, CYCS, CYP1B1, DAAM1, DAB2, DAD1, DAZAP1, DAZAP2, DBF4, DCN, DDIT4, DDR1, DDX17, DDX24, DDX39B, DDX5, DEK, DEPDC1, DERL1, DIAPH3, DIO2, DKK2, DLGAP5, DLK1, DMKN, DNAJA1, DNAJB1, DNAJB9, DNAJC1, DNAJC10, DNAJC12, DNALI1, DPP7, DPT, DPYSL2, DPYSL3, DRAM1, DSC2, DSG2, DSP, DSTN, DTWD1, DTYMK, DUSP1, DUSP6, DYNC2I1, DYNLL1, DYNLT1, EBPL, ECE1, ECH1, ECI1, ECM1, ECT2, EDN1, EDNRA, EEF1A1, EEF1AKMT2, EEF1B2, EEF1D, EEF2, EFEMP2, EFNA1, EGLN3, EGR1, EHD2, EI24, EID1, EIF1, EIF3E, EIF3I, EIF3K, EIF4A1, EIF4B, EIF4EBP1, ELF3, ELN, ELOB, ELOVL5, EMILIN1, EMP1, EMP2, EMP3, ENAH, ENO1, ENO2, ENPP1, ENTPD2, EPC1, EPCAM, EPS8, EPS8L2, ERBB3, ERCC1, ERO1A, ERRFI1, ESRP1, ETFB, ETHE1, ETS2, EVA1A, EVA1B, EXOSC8, EZR, F3, FAAH, FABP1, FAH, FAM107B, FAM114A1, FAM13A, FAM162A, FAM229B, FAM3B, FAM3C, FAP, FAT1, FAU, FBL, FBLN1, FBLN5, FBN1, FBXO32, FBXW5, FERMT2, FGFR1, FHL3, FKBP10, FKBP1A, FKBP1B, FKBP5, FKBP7, FKBP9, FLNA, FLNB, FN1, FNIP1, FOS, FOSB, FOSL2, FOXA2, FOXO1, FOXQ1, FRMD6, FST, FSTL1, FSTL3, FTH1, FTL, FUS, FXR1, FXYD3, FXYD5, G0S2, G2E3, GAA, GABARAPL2, GADD45B, GADD45GIP1, GALNT7, GAS1, GAS2L3, GAS6, GCC2, GCHFR, GDF15, GDI2, GGH, GJA1, GLB1, GLIPR1, GLIPR2, GLO1, GLRX, GLRX5, GLUL, GMNN, GNAI2, GNAS, GNG11, GOLGA2, GOLGA3, GOLGA8A, GPC1, GPC3, GPI, GPRC5A, GPSM2, GPX4, GPX7, GPX8, GREM1, GRN, GSN, GSTM3, GSTO1, GSTP1, GTF2I, GTSE1, GUK1, GYPC, H1-10, H1-2, H2AJ, H2AX, H2AZ1, H2AZ2, H3-3A, H3-3B, H4C3, HACD3, HCFC1R1, HDAC1, HDAC2, HDAC9, HDDC2, HDGF, HDLBP, HES1, HEXA, HIF3A, HILPDA, HINT1, HJURP, HLA-A, HLA-B, HLA-E, HM13, HMCN2, HMGA1, HMGB1, HMGB2, HMGB3, HMGN1, HMGN2, HMGN3, HMMR, HNMT, HNRNPA1, HNRNPA2B1, HNRNPA3, HNRNPD, HNRNPH1, HNRNPK, HNRNPM, HNRNPR, HNRNPU, HOOK1, HOOK2, HOOK3, HOXA10, HP1BP3, HPN, HSBP1, HSBP1L1, HSD17B2, HSP90AA1, HSP90B1, HSPA5, HSPA8, HSPB1, HSPE1, HSPG2, HTRA1, HTRA3, ICAM1, ID1, ID2, ID3, IDH2, IDS, IER2, IER3, IER5L, IFI16, IFI27L2, IFITM2, IFITM3, IFNGR2, IGF1, IGFBP2, IGFBP3, IGFBP4, IGFBP5, IGFL2, IKBIP, IL1R1, IL1R2, ILF2, IMPA2, INHBA, IP6K2, IRF2BP2, ITGB1, ITGB3BP, ITM2B, ITM2C, JDP2, JPT1, JTB, JUN, JUND, KATNBL1, KCMF1, KCNE4, KCNMA1, KCTD12, KDELR1, KDELR2, KDELR3, KHDRBS1, KIF11, KIF18A, KIF1A, KIF20B, KIF22, KIF2C, KIF5B, KIFC1, KLF3, KLF5, KLF6, KNL1, KNSTRN, KPNA2, KPNB1, KRT17, KRT18, KRT19, KRT8, KRTCAP3, LAMA2, LAMA5, LAMB1, LAMB2, LAMB3, LAMC1, LAMP1, LAPTM4A, LAPTM4B, LARP1B, LAYN, LBR, LCN15, LDHA, LDHB, LGALS1, LGALS3, LGALS3BP, LGMN, LHFPL6, LLGL2, LMCD1, LMNA, LMNB1, LMO3, LMO4, LMO7, LOX, LOXL2, LPAR1, LPCAT1, LRP1, LRPAP1, LRRC17, LSAMP, LSM3, LSM4, LSM5, LSR, LTBP1, LUC7L3, LUM, LY6E, MACC1, MACF1, MACROH2A1, MAD2L1, MAFB, MAL2, MALT1, MAN1A1, MAN2A1, MAOA, MAP1B, MAP4, MAP4K4, MARCKS, MATN2, MCFD2, MCL1, MCRIP1, MDK, MEST, METRNL, MFAP2, MFAP4, MFGE8, MGLL, MGP, MGST1, MGST2, MIDN, MIF, MIS18A, MIS18BP1, MKI67, MKNK2, MKX, MLPH, MMD, MME, MMP11, MMP14, MMP2, MMP23B, MMP24OS, MMP7, MND1, MORF4L2, MPG, MPHOSPH6, MRC2, MRFAP1, MRPL33, MRPL41, MRPL51, MRPL57, MRPS6, MSI2, MSN, MSRB2, MT-ATP6, MT-CO1, MT-CO2, MT-CO3, MT-CYB, MT-ND1, MT-ND2, MT-ND3, MT-ND4, MT-ND4L, MT-ND5, MT-ND6, MT1X, MT2A, MTCH1, MTF2, MUC1, MXRA5, MXRA7, MXRA8, MYDGF, MYEF2, MYH9, MYL12A, MYL12B, MYL6, MYL6B, MYL9, MYO6, MZT1, MZT2B, N4BP2L2, NACA, NAP1L1, NAPSA, NARF, NASP, NBL1, NCAPD2, NCBP2, NCOA7, NCOR2, NDC80, NDN, NDRG1, NDUFA3, NDUFA6, NDUFB10, NDUFB11, NDUFB2, NDUFB9, NDUFS4, NDUFS5, NDUFS6, NDUFS8, NEDD8, NEK2, NENF, NEURL1B, NFIB, NFIC, NFIL3, NFKBIA, NFKBIZ, NHERF2, NHLRC3, NICOL1, NID1, NINJ1, NIPBL, NKD1, NKTR, NKX2-1, NME1, NME4, NNAT, NNMT, NOTUM, NPC2, NPDC1, NPEPPS, NPM1, NPR3, NR2F6, NRCAM, NSD2, NSD3, NT5C3A, NT5DC2, NTAN1, NUCB1, NUCKS1, NUDCD2, NUDT4, NUF2, NUFIP2, NUP37, NUPR1, NUSAP1, OAZ1, OBSL1, OCIAD2, ODC1, OGN, OLA1, OLFM2, OLFML3, OPRK1, OPTN, ORC6, OSBPL1A, OST4, OSTC, OTULINL, P3H1, P3H4, P4HA1, P4HA2, P4HB, P4HTM, PA2G4, PABPC4, PAFAH1B1, PALLD, PARK7, PARP14, PATJ, PBK, PCBD1, PCLAF, PCM1, PCOLCE, PCP4, PCSK1N, PDCD5, PDCD7, PDGFRA, PDGFRB, PDGFRL, PDIA3, PDIA6, PDLIM1, PDLIM2, PDLIM7, PDPN, PDXK, PDZD8, PEG10, PEMT, PERP, PFDN2, PFDN5, PFKL, PFKP, PGAM1, PGAP6, PGC, PGF, PGK1, PHACTR2, PHF14, PHF19, PHGDH, PHGR1, PHIP, PHLDA1, PHLDA2, PHPT1, PI15, PID1, PIF1, PIK3R1, PIM3, PISD, PITX1, PJA2, PKM, PLAAT3, PLAC9, PLAGL1, PLCD3, PLCXD1, PLD3, PLIN2, PLK1, PLOD1, PLOD2, PLOD3, PLP2, PLPP1, PLPP3, PLXDC2, PLXNB2, PMAIP1, PMEPA1, PMP22, PNISR, PNRC1, PNRC2, POF1B, POLR2L, PON2, POSTN, POU3F3, PPA1, PPARG, PPDPF, PPIB, PPIH, PPP1CB, PPP1R14B, PPP2CB, PRC1, PRDX1, PRDX2, PRDX3, PRDX4, PRDX5, PRELID1, PRKAA2, PRKCSH, PRMT2, PROK1, PRP4K, PRPF40A, PRPF8, PRR11, PRR5, PRRC2B, PRRX1, PRRX2, PRSS22, PRSS23, PRSS8, PRXL2A, PSAP, PSMB5, PSMB6, PSMB7, PSMD8, PSME1, PTBP3, PTEN, PTGDS, PTGER2, PTGES, PTGES3, PTH1R, PTK7, PTMA, PTMS, PTP4A1, PTP4A2, PTP4A3, PTPN12, PTPRF, PTTG1, PTTG1IP, PTX3, PWWP3B, PXDN, QKI, QSOX1, RAB11A, RAB11FIP1, RAB13, RAB20, RAB25, RAB31, RAB32, RAB34, RABAC1, RABL6, RAC1, RACK1, RAD21, RAI14, RALA, RAN, RAP1B, RARRES2, RASSF8, RBBP4, RBBP6, RBM12B, RBM39, RBM5, RBMX, RBP1, RBP4, RCCD1, RCN1, RCN3, RER1, RGCC, RGS2, RHCG, RHEB, RHOB, RHOBTB3, RHOQ, RNASEH2C, RNF145, RNF26, RNF43, RNMT, RNPS1, ROCK2, ROMO1, RPA3, RPL10, RPL10A, RPL12, RPL13, RPL13A, RPL15, RPL18, RPL18A, RPL19, RPL21, RPL22, RPL22L1, RPL23, RPL23A, RPL24, RPL27, RPL27A, RPL28, RPL29, RPL3, RPL30, RPL31, RPL32, RPL35A, RPL36, RPL37, RPL37A, RPL39, RPL4, RPL41, RPL5, RPL6, RPL7, RPL7A, RPL9, RPLP0, RPLP1, RPLP2, RPN2, RPS11, RPS13, RPS15, RPS15A, RPS16, RPS18, RPS19, RPS2, RPS20, RPS21, RPS23, RPS24, RPS25, RPS27, RPS27A, RPS28, RPS3, RPS3A, RPS4X, RPS5, RPS6, RPS7, RPS8, RPS9, RRAS, RRBP1, RRM2, RSL1D1, RSRP1, RTL8C, RTN3, RTN4, RWDD1, S100A10, S100A11, S100A14, S100A16, S100A4, S100A6, S100P, SAA1, SAA2, SAE1, SAPCD2, SARAF, SAT1, SATB1, SBF2, SCD, SCUBE2, SDC4, SEC11A, SEC11C, SEC22B, SEC31A, SEC61B, SEC61G, SEC62, SELENOK, SELENOM, SELENOP, SELENOS, SELENOW, SEMA3C, SERF2, SERINC2, SERPINB1, SERPINE1, SERPINF1, SERPING1, SERPINH1, SET, SEZ6L2, SF1, SF3B1, SF3B5, SFPQ, SGO1, SGO2, SH3BGRL3, SH3BP5, SH3PXD2A, SH3YL1, SHMT2, SHOX2, SIL1, SINHCAF, SKA2, SKIC3, SKP1, SLC12A2, SLC16A3, SLC1A3, SLC22A3, SLC25A3, SLC25A37, SLC25A4, SLC25A5, SLC25A6, SLC2A1, SLC2A3, SLC39A5, SLC3A2, SLC44A4, SLC5A3, SLC6A8, SLC7A8, SLTM, SMAP2, SMARCA4, SMC2, SMC4, SMIM1, SMIM22, SMIM3, SMS, SMYD3, SNAI2, SNRPB, SNRPD1, SNRPD2, SNRPF, SNRPG, SNTB2, SNX3, SOD2, SON, SORBS2, SORL1, SOX4, SPARC, SPINK1, SPINT1, SPINT2, SPON1, SPON2, SPRING1, SPRY1, SPTSSA, SQLE, SREK1, SRM, SRP14, SRRM1, SRRM2, SRSF10, SRSF2, SRSF3, SSPN, SSR2, SSR3, SSR4, ST13, ST14, ST3GAL4, ST3GAL5, STARD10, STEAP1, STMN1, STRA6, STRAP, SUGP2, SUMO2, SUN2, SURF4, SVEP1, SYNE2, SYNGR1, SYNGR2, TACC3, TAGLN, TAGLN2, TALDO1, TAPBP, TAX1BP1, TBCA, TBL1XR1, TBX3, TCEA1, TCEAL1, TCEAL3, TCEAL4, TCEAL7, TCEAL8, TCEAL9, TCF4, TCIM, TDP2, TENM3, TENT5A, TESC, TFF1, TFF3, TGFB1I1, TGFBI, THBS1, THBS2, THY1, TIMM13, TIMP1, TIMP2, TIMP3, TINAGL1, TIPARP, TJP1, TKT, TLE2, TLE4, TLE5, TM4SF1, TM7SF2, TM9SF4, TMBIM6, TMC4, TMCO1, TMED4, TMED9, TMEM119, TMEM123, TMEM132A, TMEM141, TMEM14C, TMEM208, TMEM230, TMEM256, TMEM258, TMEM45A, TMEM59, TMEM59L, TMEM64, TMEM91, TMEM97, TMPO, TMSB10, TMSB4X, TNC, TNFAIP3, TNFAIP6, TNFRSF12A, TNS1, TOMM7, TOP2A, TOX3, TP53I13, TPD52, TPD52L1, TPI1, TPM1, TPM2, TPM4, TPP1, TPRKB, TPT1, TPX2, TRA2B, TRAM1, TRAPPC1, TRAPPC2L, TRIM8, TRIOBP, TRMT112, TROAP, TSC22D3, TSKU, TSPAN13, TSPAN2, TSPAN3, TSPAN4, TSPAN6, TSPAN8, TSPO, TSTD1, TTC3, TTK, TUBA1A, TUBA1B, TUBA1C, TUBA4A, TUBB, TUBB2B, TUBB4B, TUBB6, TWIST1, TWIST2, TXN, TXNDC17, TXNIP, TYMP, TYMS, UACA, UAP1, UBA52, UBALD2, UBB, UBE2C, UBE2I, UBE2M, UBE2S, UBE2T, UBL5, UGCG, UGP2, UPP1, UQCC2, UQCR10, UQCR11, UQCRB, UQCRFS1, UQCRQ, USH1C, UTRN, VAMP8, VCAN, VDAC2, VEGFA, VEGFB, VIL1, VIM, VKORC1, VMP1, VPS36, VSIR, VWA1, WASF2, WDFY1, WDR45B, WEE1, WFDC2, WIPI1, WNT5A, WSB1, XBP1, YBX1, YBX3, YIF1A, YME1L1, YWHAE, YWHAZ, YY1, ZBTB16, ZCCHC17, ZEB1, ZFP36, ZFP36L1, ZFP36L2, ZKSCAN1, ZNF207, ZNF385B, ZNF638, ZNF703, ZNF91, ZNHIT1, ZRANB2, ZWINT

Column: 41467_2022_29731_MOESM3_ESM.xlsx-Figure_S13B-id
Genes (85): AKT1, AKT2, AKT3, CASP8, CCL3, CCL4, CCL5, CD14, CD40, CHUK, CTSK, CXCL10, CXCL11, CXCL8, CXCL9, FADD, FOS, IFNAR1, IFNAR2, IFNB1, IKBKB, IKBKE, IKBKG, IL12B, IL1B, IL6, IRAK1, IRAK4, IRF3, IRF5, IRF7, JUN, LBP, LY96, MAP2K1, MAP2K2, MAP2K3, MAP2K4, MAP2K6, MAP2K7, MAP3K7, MAP3K8, MAPK1, MAPK10, MAPK11, MAPK12, MAPK13, MAPK14, MAPK3, MAPK8, MAPK9, MYD88, NFKB1, NFKBIA, PIK3CA, PIK3CB, PIK3CD, PIK3CG, PIK3R1, PIK3R2, PIK3R3, PIK3R5, PRAC1, RELA, RIPK1, SPP1, STAT1, TAB1, TAB2, TBK1, TICAM1, TICAM2, TIRAP, TLR1, TLR2, TLR3, TLR4, TLR5, TLR6, TLR7, TLR8, TNF, TOLLIP, TRAF3, TRAF6
